Paper: PMC13621662
Source: Rummagene, which extracts columns of genes from supplementary tables. Genes are given as human symbols even where the study used another organism, and not in the table's order.

Column: v1.xml-Table_1-Gene
Genes (6): CD68, HEXB, P2RY12, SALL1, WAS, WASL
